Paper: PMC5732277
Gene lists read by software from the paper's tables and supplementary files (Rummagene). Names were converted to human gene symbols, whatever the organism studied; row order is not kept.

Column: 41598_2017_Article_18038.nxml--Unnamed_3
Caption: could benefit from early intervention, such as pyridoxine-dependent epilepsy or serine biosynthesis defects (Table **2**)  Disorders and corresponding genes generally considered by NBS programsCFTRCYP21A2BTDMCCC2HBBHBA1HBA2G6PDSERPINA1DMDIDUAIDSGALNSARSBBGBASMPD1GAAGALCGLAABCD1SMN1GATMGAMTSLC6A8ALDH7A1PNPOPHGDHPSPHPSAT1IL2RGJAK3IL7RAIL2RAPTPRCCD3DCD3ECD3ZCORO1ARAG1RAG2DCLRE1CPRKDCAK2ADALIG4NHEJ1CD3GCD8APNPRMRPZAP70CD40LGFOXP3IL10RATSHRTHRATHRBFOXE1NKX2–1NKX2-5PAX8SLC26A4FOXI1KAT6BKCNJ10UBR1GNASSLC16A2TPOSLC5A5DUOX2DUOXA2IYDSECISBP2
Genes (51): PSPH FOXI1 ALDH7A1 TSHR GATM IL10RA ZAP70 DUOX2 SLC26A4 ADA GAMT PHGDH IL2RG PAX8 CD40LG CD8A PRKDC SLC6A8 CD247 THRA CORO1A LIG4 RAG1 TPO DUOXA2 PSAT1 GNAS SECISBP2 CD3G FOXE1 SLC16A2 SLC5A5 PNPO FOXP3 PTPRC IL7R RAG2 JAK3 IYD AK2 NKX2-5 KCNJ10 CD3D PNP THRB CD3E KAT6B NHEJ1 IL2RA DCLRE1C UBR1
